Paper: PMC2887403
Gene lists read by software from the paper's tables and supplementary files (Rummagene). Names were converted to human gene symbols, whatever the organism studied; row order is not kept.

Column: 1471-2407-10-240.nxml--Gene_symbol; 1471-2407-10-240.nxml--Gene
Caption: program to the same data sets and calculated stability values. As shown in Table **4**  Ranking of the candidate single reference genes based on their stability values calculated from NormFinderGene in ranking orderACTBHPRT1RPL2918S rRNAGAPDHB2M
Genes (6): ACTB B2M GAPDH GPNMB HPRT1 RPL29

Column: 1471-2407-10-240.nxml--Non-stomach_cancer_cell_lines; 1471-2407-10-240.nxml--Normal_stomach_tissues; 1471-2407-10-240.nxml--All_stomach_tissues; 1471-2407-10-240.nxml--Unnamed_6; 1471-2407-10-240.nxml--Unnamed_8; and 1 more
Genes (5): ACTB B2M GAPDH HPRT1 RPL29
